Paper: PMC9671908
Gene lists read by software from the paper's tables and supplementary files (Rummagene). Names were converted to human gene symbols, whatever the organism studied; row order is not kept.

Column: 41467_2022_34890_MOESM11_ESM.xlsx-FIg6f-Unnamed_1
Genes (36): AURKA, AURKB, CALM3, CCNA2, CCNB1, CCNB2, CDK1, CDK5RAP2, CENPF, CNTRL, FOXM1, HAUS1, HAUS7, HSPA2, KHDRBS1, KIF14, NDE1, NEK2, NES, ORC1, PBX1, PLK1, PLK4, PSMA2, PSMB6, PSMD5, PSME4, RAD21, RAD51C, RCC2, SKP2, TAF2, TPX2, TUBB, TUBB4A, YWHAE

Column: 41467_2022_34890_MOESM11_ESM.xlsx-FigS1b-Unnamed_1
Genes (116): AKT1S1, AKT3, ALG13, ARAF, ATM, BMAL1, CARD11, CASTOR1, CASTOR2, CCDC88A, CLEC16A, CRYBA1, CTNS, DDIT4, DEPDC5, DEPTOR, DGKQ, DISC1, DYRK3, EIF4EBP1, EIF4EBP2, EPM2A, FBXO9, FLCN, FNIP1, GAS6, GATA3, GBA1, GNA12, GOLPH3, GPR137, GPR137B, GPR137C, GSK3A, GSK3B, HDAC3, HIF1A, HTR6, ICMT, ITFG2, KDR, KICS2, KLHL22, KPTN, LAMTOR1, LAMTOR2, LAMTOR3, LAMTOR4, LARP1, LARS1, LEP, LIN28A, MAPKAP1, MEAK7, MFSD8, MIOS, MLST8, MTM1, MTOR, NCKAP1L, NPRL2, NPRL3, PAXBP1, PDCD6, PIH1D1, PIP4P1, PKHD1, PRKAA1, PRKAA2, PRR5, PRR5L, RELN, RHEB, RHEBL1, RICTOR, RNF152, ROS1, RPS6, RPS6KB1, RPS6KB2, RPTOR, RRAGA, RRAGB, RRAGC, RRAGD, SACK1D, SEC13, SEH1L, SESN1, SESN2, SESN3, SH3BP4, SIRT1, SLC38A9, SLC7A1, SLC7A3, SMCR8, SMG1, STK11, SYAP1, SZT2, TBC1D7, TBCK, TELO2, TIPE1, TIPRL, TMEM127, TREM2, TSC1, TSC2, UBR1, UBR2, WAC, WDR24, WDR59, ZMPSTE24

Column: 41467_2022_34890_MOESM11_ESM.xlsx-FigS1b-Unnamed_10
Genes (25): DEPDC5, FLCN, HIF1A, LAMTOR1, LAMTOR3, LARS1, MAPKAP1, MIOS, MLST8, MTOR, NPRL2, NPRL3, RICTOR, RPTOR, RRAGA, SEH1L, SESN2, STK11, SZT2, TBC1D7, TELO2, TSC1, TSC2, WDR24, WDR59

Column: 41467_2022_34890_MOESM8_ESM.xlsx-Supplementary_Data_4a-Supplementary_Data_4a_Genes_included_in_the_mTOR-regulated_persister_signature
Caption: genes were depleted in the transcriptomes of residual tumors (Fig. 2e, f; Supplementary Data **4a**)  Supplementary Data 4
Genes (259): ABCC3, ACP5, ADAM23, ADAMTS13, ADAMTS17, ANKS1B, ANO9, AP3B2, ARFGEF3, ARHGAP22, ARHGEF6, ATG9B, ATP10D, BATF3, BCAS1, BIRC7, BMAL2, BMPR1B, BTBD19, C13orf46, C1QTNF12, C1S, C2orf92, C3orf80, CACNA1I, CALML6, CARD14, CARNS1, CASP1, CCDC154, CCDC183, CCDC190, CCNP, CD52, CD55, CD68, CDHR2, CDKN1A, CEACAM19, CELF6, CEND1, CFAP70, CFB, CILP2, CLDN6, CNRIP1, COL11A2, COL20A1, COL27A1, COL7A1, COLGALT2, CORO2B, CPZ, CRB2, CSF3, CTRB1, CTSL, CYP4V2, CYSRT1, DAAM2, DISC1, DISP3, DNAAF8, DOK7, DPYSL4, DRICH1, DSEL, DUSP4, DUSP5, DUSP6, DYNLT4, EBF4, EBI3, ECM1, EGR4, ELMOD1, ELOVL7, EMB, ENPP1, EOMES, FAM131B, FAM167A, FAM171B, FAM228B, FAM229B, FBLL1, FCGBP, FLG, FN1, FOXD4, FRMD6, FSCN2, GAD1, GALNT7, GARIN1A, GBP2, GLIPR1, GLT8D2, GNAI1, GOLGA7B, GOLGA8A, GPNMB, GPR35, GPRASP1, GSDMB, HBEGF, HLA-F, HS3ST3B1, ICA1, IDUA, IFITM5, IL3RA, ITGA2, ITGAD, KCNAB3, KCNC1, KCNK3, KCNMB3, KCNT1, KCP, KCTD12, KLF12, KLF14, LAMC3, LAT, LBHD1, LCE1F, LIMCH1, LONRF3, LSR, LTB4R, MAMDC4, MAN1A1, MAP1B, MASP2, MCF2L2, MCOLN3, MCTP2, MGAM, MITF, MMP23B, MRAP2, MTURN, MXRA8, MYH3, MYL5, MYO15B, MYO1D, MYO7B, NALF1, NDRG1, NDRG4, NECAB2, NEK10, NEU1, NEU4, NIPAL2, NIPAL4, NKPD1, NLRC3, NMNAT2, NPC2, NRBP2, NRG2, P2RY1, PAPSS2, PARD3B, PCDH9, PCDHAC1, PCLO, PCNX2, PELI2, PERCC1, PFN4, PLCH2, PLIN4, PPL, PPP1R1A, PPP1R3F, PPP1R9A, PRAP1, PRKAA2, PRKCE, PROCR, PRR22, QPCT, QRICH2, RABL2A, RBFOX3, RGS11, RGS16, RNF150, RNF224, ROPN1L, RYR3, SAMD5, SCX, SERPINE2, SFRP5, SH3BGRL2, SHH, SIPA1L2, SLC16A8, SLC16A9, SLC22A4, SLC23A3, SLC34A3, SLC46A2, SLC5A2, SLC7A9, SLFN5, SMPDL3A, SMTNL1, SNAI3, SPMIP1, SPNS2, SPOCD1, SPRN, SQSTM1, SYCE1, SYT2, SYTL2, TACSTD2, TAGLN, TAS1R3, TAS2R3, TAS2R5, TBC1D9, TCAP, TCP11L2, TMEM121B, TMEM132E, TMEM88, TMOD2, TMPRSS9, TNFRSF21, TNK1, TPBG, TRABD2B, TRIB1, TRPM8, TTC39C, TXNIP, UNC79, UST, VGF, WDR97, WFDC10B, WFDC13, WFDC3, YJEFN3, ZC3H12C, ZMAT1, ZNF124, ZNF132, ZNF136, ZNF223, ZNF345, ZNF880

Column: 41467_2022_34890_MOESM8_ESM.xlsx-Supplementary_Data_4a-Unnamed_1
Caption: genes were depleted in the transcriptomes of residual tumors (Fig. 2e, f; Supplementary Data **4a**)  Supplementary Data 4
Genes (197): ABCG1, ABCG4, ANLN, ANP32E, APOBEC3G, ARHGAP11A, AS3MT, ASPM, ATP23, AURKA, BUB1, C1QL1, CACNG7, CALB2, CBX1, CCDC167, CCDC28B, CCNA2, CCNB2, CCNF, CDC20, CDCA2, CDH8, CENPE, CENPF, CENPW, CFL2, CHDH, CHST4, CIT, CKB, COL3A1, COQ2, CORO1A, COX17, CREB3L3, DCPS, DDAH2, DDIT4, DEF6, DEPDC7, DLGAP5, DPYSL5, DUSP9, ECT2, ELANE, ELF3, ERBB3, ESPL1, EXOSC7, F2RL1, FBXO36, GADD45GIP1, GLI2, GPT2, H1-2, H1-3, H1-4, H1-6, H2AC16, H2AC18, H2AC8, H2AP, H2AZ2, H2BC12, H2BC6, H2BC8, H3C11, H4C13, H4C5, HDGFL2, HID1, HLTF, HMGB1, HMGB2, HMGB3, HNRNPA2B1, HNRNPA3, HNRNPD, HOXA1, HPSE, HSPA2, HSPB1, IDH2, IGFBP4, JPT1, JUP, KIF14, KIF18B, KIF2C, KLF15, KLHL38, KNL1, KRT16, KRT80, LAPTM5, LEMD1, LEO1, LGALS1, LIPG, LMNB1, LMNB2, LOXL2, LRRC26, LYZ, MAP4K2, MATCAP2, MECOM, MKI67, MRPL28, MTMR2, MYBL2, NANOS3, NCAPD2, NDUFS5, NEK2, NES, NME1-NME2, NOTUM, NRXN1, OVOL2, PACSIN1, PBK, PBX1, PDE4D, PDZD7, PGAM1, PHGDH, PHTF2, PIK3R3, PLAC8, PLAT, PLK1, PPFIBP2, PPP1R14A, PPP2R5D, PRDM16, PRR11, PRRX2, PRTN3, PSAT1, PSIP1, PTMA, PTTG1, RAB17, RAB3A, RAB3D, RAC3, RARG, RBM24, RILPL2, RNF122, RNPEP, RP1L1, RTN4RL1, RUMY2, RUMY3, RUMY4, SARNP, SDF2L1, SEMA3F, SFRP1, SHANK2, SHCBP1, SLC2A12, SLC37A4, SLC4A8, SLC6A9, SMC1A, SNCB, SOX18, SPAG5, SPARC, SRPX, SRSF4, STAC2, SULT2B1, TBXA2R, TCF7, TECR, TENT5B, TMEM278, TNFRSF6B, TNS1, TNS4, TOP2A, TPX2, TRPS1, TUBB2B, TUBB4A, UBE2S, UCP2, USP18, ZHX1-C8orf76, ZNF438, ZNF488, ZP3
